Paper: PMC7958006
Source: Rummagene, which extracts columns of genes from supplementary tables. Genes are given as human symbols even where the study used another organism, and not in the table's order.

Column: JCLA-35-e23680.nxml--Gene_name
Caption: Extraction of serum RNA: Serum tRNA extraction kit (mirVanaPARIS Kit; AM**1**)  Primer sequence of core genesHCKPRKCDSIRPADOK3ITGAMLTB4RMAPK14MALT1NLRC3LCKB‐actin
Genes (10): MALT1, ITGAM, PRKCD, LTB4R, MAPK14, HCK, SIRPA, NLRC3, DOK3, LCK
